Paper: PMC4982242
Gene lists read by software from the paper's tables and supplementary files (Rummagene). Names were converted to human gene symbols, whatever the organism studied; row order is not kept.

Column: fphar-07-00244.nxml--Gene
Caption: Table **2**  Elevated expression of upstream and downstream of Wnt signaling pathway genes and their associated diseasesWNTFZDAXIN2LEF1C-MYCNANOGSOX2OCT4MMP7TWISTABCB1
Genes (8): ABCB1, AXIN2, LEF1, MMP7, NANOG, POU5F1, SOX2, TWIST1
